Paper: PMC8690910
Gene lists read by software from the paper's tables and supplementary files (Rummagene). Names were converted to human gene symbols, whatever the organism studied; row order is not kept.

Column: thnov12p0290.nxml--Unnamed_0
Caption: A general increase of inflammatory cytokine and chemokine levels was observed during COVID**1**  Comparison of the cytokine and chemokine levels (median and interquartile ranges) of COVID19 with HD and NON-COV-RTI. Statistical significance was determined by unpaired Mann-Whitney: *p < 0.05, **p < 0.01, ***p < 0.001 and ****p < 0.0001medianMICAMICBULBP1ULBP-2/5/6ULBP3IL12IL25IL2IL15IL6IL1 BIL18IL1RAIL36 BIL33IL31IL7IL10IL8 CXCL8CXCL10CCL2CXCL2CXCL9CCL8IFN-λ3IFN-λ2IFNαIFNγIFNβFAS LTNFαTRAILGRANZYME AGRANZYME B
Genes (19): CCL2, CCL8, CXCL10, CXCL2, CXCL9, IL10, IL15, IL18, IL2, IL25, IL31, IL33, IL6, IL7, MICA, MICB, TNFSF10, ULBP1, ULBP3
